Paper: PMC5057508
Gene lists read by software from the paper's tables and supplementary files (Rummagene). Names were converted to human gene symbols, whatever the organism studied; row order is not kept.

Column: 12944_2016_Article_345.nxml--Samples
Caption: two cell lines (A549 and HepG2) was evaluated by MTT assay. The results (Table **3**)  Cytotoxic activity of different samplesA549GPHMPHGAMMAMGASMASGTFMTFGCHMCHEP
Genes (7): FTMT GCH1 GLS GPHN MAS1 PMCH SGCG
